Paper: PMC10236829
Source: Rummagene, which extracts columns of genes from supplementary tables. Genes are given as human symbols even where the study used another organism, and not in the table's order.

Column: 12885_2023_10961_MOESM3_ESM.pdf-1-HNRNPA_2B1
Caption: Supplementary Material 3
Genes (9): ATF4 BRD2 CBX5 F7 FOXO3 SMAD1 TGFBR2 TP63 TREM1

Column: 12885_2023_10961_MOESM3_ESM.pdf-2-P38_MAPK
Caption: Supplementary Material 3
Genes (11): CLDN7 FGF2 FGF8 IGF1 JUN NFIL3 NR4A1 SYK TLR3 VTN YBX1

Column: 12885_2023_10961_MOESM3_ESM.pdf-3-NOTCH1
Caption: Supplementary Material 3
Genes (9): DUSP1 EPAS1 ESR1 IL1B PRKCD SOX11 TMPO TP53 ZNF217

Column: 12885_2023_10961_MOESM3_ESM.pdf-4-MAP3K7
Caption: Supplementary Material 3
Genes (13): CD24 CTNNB1 FBN1 FOS FOXO1 HIF1A HNF4A IDO1 ITGAL MAPK14 MYOC PROX1 SBDS

Column: 12885_2023_10961_MOESM3_ESM.pdf-5-PPP1R13_L
Caption: Supplementary Material 3
Genes (14): CIP2A EFNA2 EZH2 GLI1 GNE HDAC6 ICAM1 IGFBP5 MUC1 NFKB1 PGR RBPJ SEL1L VEGFA

Column: 12885_2023_10961_MOESM3_ESM.pdf-6-MAPK9
Caption: Supplementary Material 3
Genes (14): CRP IL13 IL5 IL6 NKX2-5 PRNP RELA RFX5 RICTOR SIN3A SP1 SP3 TCF4 TWIST1

Column: 12885_2023_10961_MOESM3_ESM.pdf-7-AFF1
Caption: Supplementary Material 3
Genes (13): ABL1 AMH ANLN CAPN3 CHI3L1 CTR9 ERN1 KLB KRAS LYL1 MAP2K1 SAFB WWTR1

Column: 12885_2023_10961_MOESM3_ESM.pdf-8-OSMR
Caption: Supplementary Material 3
Genes (15): ATM BRD4 CCN2 CNOT7 COL18A1 DYRK1B EDN1 EGR1 IL17A IL1A MDM2 NR3C1 PIAS3 TAB1 ZEB1

Column: 12885_2023_10961_MOESM3_ESM.pdf-9-HOXD10
Caption: Supplementary Material 3
Genes (14): AMBP CD44 EIF2AK4 ENTPD5 FAT1 HIPK2 JUNB KMT2D MBNL1 RCOR1 RND3 SSRP1 TBPL1 USP18

Column: 12885_2023_10961_MOESM3_ESM.pdf-10-mir-19
Caption: Supplementary Material 3
Genes (16): CEBPA E2F3 ELK1 FOXO4 IGFBP2 IL1A LMNA MNT OGA PAF1 SIN3B SMAD2 SPARC TAL1 UBE3A USF1

Column: 12885_2023_10961_MOESM3_ESM.pdf-11-miR-100-_5p_and_other_miRNAs_w_seed_ACCCGU_A
Caption: Supplementary Material 3
Genes (15): BCL6 CCN5 CSF2 DCAF1 EFNA5 FANCA FOXL2 GDF15 HDAC1 HGF MAP3K14 NRG1 PDLIM2 TFAP2A TGFBR1

Column: 12885_2023_10961_MOESM3_ESM.pdf-12-miR-516a_3p_and_other_miRNAs_w_seed_GCUUCC_U
Caption: Supplementary Material 3
Genes (12): CANX CXCL8 ENG HBEGF ISG15 JMJD1C MAPK12 NR1H2 OSM POU2F2 PTH TNFAIP6

Column: 12885_2023_10961_MOESM3_ESM.pdf-13-ITGB1
Caption: Supplementary Material 3
Genes (17): BCOR BMP2 BMP4 DICER1 EFNA1 EFNA3 EFNA4 GAPDH HDAC2 HMOX1 JUND MYOCD PAEP PPARG PRL PTGS2 SNAI2

Column: 12885_2023_10961_MOESM3_ESM.pdf-14-ATF2
Caption: Supplementary Material 3
Genes (21): CDK9 CTBP2 FOSL2 IFNA2 IL2 IRF9 KCNN4 KDM3A MACROH2A1 MDGA2 NOTCH4 PDCD4 PHLPP1 PIK3R1 PTEN SPDEF STAT1 TGM2 TRAP1 TSC22D3 ZBTB7B

Column: 12885_2023_10961_MOESM3_ESM.pdf-15-INHBA
Caption: Supplementary Material 3
Genes (19): AGR2 AKT3 BCL2L1 BHLHE40 CREB1 CUX1 HAND2 HIC1 HIF1AN IFNG ITGB3 NEDD9 PADI4 PHLPP2 PTP4A3 SFN SMYD3 SRF TBX5

Column: 12885_2023_10961_MOESM3_ESM.pdf-16-PDE4B
Caption: Supplementary Material 3
Genes (18): ANXA2 BHLHE41 CARM1 CD46 CD99 DPP4 F2R GSK3A INSR KRT14 MAP2K7 MAPK1 MAX NAB2 PTPRR SF1 SKI SUZ12

Column: 12885_2023_10961_MOESM3_ESM.pdf-17-CEACAM_1
Caption: Supplementary Material 3
Genes (16): ADORA3 ATF1 CDK4 EGF EGFR ELF4 EP300 FANCC KDM1A PIK3CA REST SATB1 SPHK1 STAT3 TBXT TFRC

Column: 12885_2023_10961_MOESM3_ESM.pdf-18-PRKCA
Caption: Supplementary Material 3
Genes (16): AGT ARID3B CNOT6L CREBBP HES1 IGF2R MIA NUMB RASSF8 YAP1 ZNF100 ZNF254 ZNF431 ZNF528 ZNF665 ZNF85

Column: 12885_2023_10961_MOESM3_ESM.pdf-19-ZNF43
Caption: Supplementary Material 3
Genes (21): AREG CDH1 CDK2 CEBPB EHF GNA12 IL18 IRF3 JAG2 LONP1 MTOR NFE2L2 PIK3CB RABL6 RPS6KA3 TLR7 TLR9 VIM ZNF429 ZNF708 ZNF91

Column: 12885_2023_Article_10961.pdf-4-Upstream_Regulator
Genes (9): AREG CCNK CDKN1A CDKN2A EGF FGF7 OSM TNF TP53

Column: 12885_2023_10961_MOESM4_ESM.pdf-1-TNF
Caption: Supplementary Material 4
Genes (5): AR E2F4 MITF SMAD3 TRIB3

Column: 12885_2023_10961_MOESM4_ESM.pdf-2-ATF4
Caption: Supplementary Material 4
Genes (5): E2F1 E2F6 ESR1 HDAC1 RABL6

Column: 12885_2023_10961_MOESM4_ESM.pdf-3-SP1
Caption: Supplementary Material 4
Genes (5): CCN2 DUSP1 E2F3 HIF1A PRKCD

Column: 12885_2023_10961_MOESM4_ESM.pdf-4-CDK4
Caption: Supplementary Material 4
Genes (7): AREG FOXO3 IDO1 RB1 SMAD2 TP63 TP73

Column: 12885_2023_10961_MOESM4_ESM.pdf-5-PGR
Caption: Supplementary Material 4
Genes (10): BRD2 CBX5 CDKN1A EZR FGF8 IGF1 KDM5B PAX8 STAT5A TCF4

Column: 12885_2023_10961_MOESM4_ESM.pdf-6-Akt
Caption: Supplementary Material 4
Genes (10): CCND1 CREB1 FOXO1 MXI1 NPPB NUPR1 OGA SFN SPDEF YAP1

Column: 12885_2023_10961_MOESM4_ESM.pdf-7-HOXD10
Caption: Supplementary Material 4
Genes (11): CLDN7 ENG F7 GNE IL2 NFIL3 SEL1L SIN3A SMAD1 SP3 SYVN1

Column: 12885_2023_10961_MOESM4_ESM.pdf-8-CIP2A
Caption: Supplementary Material 4
Genes (11): CTNNB1 EPAS1 FAT1 FBN1 FZD8 HSD11B1 MYOC RBL2 STAT3 TAL1 TGFBR2

Column: 12885_2023_10961_MOESM4_ESM.pdf-9-MBD2
Caption: Supplementary Material 4
Genes (8): CCL2 COL18A1 EGR1 IL13 NR4A1 TGFBR1 TREM1 TWIST1

Column: 12885_2023_10961_MOESM4_ESM.pdf-10-HDAC2
Caption: Supplementary Material 4
Genes (10): BRD4 EIF4G1 MAP2K1 MIA NFE2L2 NRG1 RBL1 SBDS TMPO VEGFA

Column: 12885_2023_10961_MOESM4_ESM.pdf-11-Raf
Caption: Supplementary Material 4
Genes (8): BCL2L1 CD24 EP300 NEDD9 PTTG1 RGCC SIN3B ZNF217

Column: 12885_2023_10961_MOESM4_ESM.pdf-12-ESR2
Caption: Supplementary Material 4
Genes (13): EFNA2 FGF2 FOXM1 GLI1 HDAC6 HIC1 PDCD4 RCOR1 RNF20 RUNX2 S100A4 SIM2 TGFB2

Column: 12885_2023_10961_MOESM4_ESM.pdf-13-Hsp27
Caption: Supplementary Material 4
Genes (14): BCL6 DCAF1 ELK1 EZH2 HGF IL17A MNT NCOR2 NR3C2 PTP4A3 RLIM SIRT1 SPARC TPM3

Column: 12885_2023_10961_MOESM4_ESM.pdf-14-MYB
Caption: Supplementary Material 4
Genes (12): CXCL8 GATA6 KDM3A MDM2 NKX2-1 PTAFR RELA STAT1 SUZ12 SYK TBXT TRAP1

Column: 12885_2023_10961_MOESM4_ESM.pdf-15-CEBPA
Caption: Supplementary Material 4
Genes (12): BCAN BECN1 BRCA1 DEF6 DNAJC3 EGFR IPMK MCPH1 MUC1 MXD1 NCK1 RBP3

Column: 12885_2023_10961_MOESM4_ESM.pdf-16-BARD1
Caption: Supplementary Material 4
Genes (15): ATF6 CDKN2A CUX1 FGF7 MAP3K7 MAPK1 MAPK14 PIK3CA PPARG RBFOX2 SATB1 TAB1 TFAP2A UPF2 YBX1

Column: 12885_2023_10961_MOESM4_ESM.pdf-17-ANLN
Caption: Supplementary Material 4
Genes (12): ATF3 IL6 L1CAM MAP2K7 MAX NAB2 NET1 NOTCH1 S1PR1 S1PR3 SF1 WNT3A

Column: 12885_2023_10961_MOESM4_ESM.pdf-18-SERPINF_1
Caption: Supplementary Material 4
Genes (17): ACSL5 BMP7 CCN5 CREBBP EIF2AK3 IL1A ITGB1 KMT2D LGALS1 LMNA MYC NSD2 POU5F1 SCD SREBF1 TWIST2 VTN

Column: 12885_2023_10961_MOESM4_ESM.pdf-19-PTGS2
Caption: Supplementary Material 4
Genes (17): E2F7 EED EFNA5 IGF2R MET NCOA3 PDLIM2 PRKCE RACK1 RASSF8 UXT ZNF100 ZNF254 ZNF431 ZNF528 ZNF665 ZNF85

Column: 12885_2023_10961_MOESM4_ESM.pdf-20-ERBB3
Caption: Supplementary Material 4
Genes (17): APP ATM EHMT2 GH1 KLF5 PIK3R1 PRKN REST RPS6KA3 SND1 STK11 WNT5A WWTR1 ZNF429 ZNF43 ZNF708 ZNF91

Column: 12885_2023_10961_MOESM4_ESM.pdf-21-NR3C1
Caption: Supplementary Material 4
Genes (14): AKR1C3 AMBP APOA4 ARID1A CBX1 DDR1 ENTPD5 GALNT3 ITGA3 LIF MBNL1 NOS3 PTPN23 TRIM65

Column: 12885_2023_10961_MOESM4_ESM.pdf-22-MMP1
Caption: Supplementary Material 4
Genes (17): AURKB E2F8 EFNA3 EFNA4 ERBB4 ETV5 FOSL1 FOXL2 HMGA1 HMOX1 HTATIP2 IFNA2 MACROH2A1 PRNP PTEN SAFB STK4

Column: 12885_2023_10961_MOESM4_ESM.pdf-23-USP18
Caption: Supplementary Material 4
Genes (17): ARNT CD44 EFNA1 IL18 IL1B ITGAL KDM5A MIF MUC4 NFYB PROX1 PTHLH RAF1 SCUBE3 SOX11 SRF TLR3

Column: 12885_2023_10961_MOESM4_ESM.pdf-24-PTGES
Caption: Supplementary Material 4
Genes (13): ATF2 ATG7 BMP2 BSG CEBPB DNAJB6 E2F2 FGFR2 IGFBP2 JUN PPRC1 TENM1 WWC1

Column: 12885_2023_10961_MOESM4_ESM.pdf-25-SUMO1
Caption: Supplementary Material 4
Genes (23): ATP8B1 CCNK CDK5R1 CERS2 CTNND1 CYP1B1 EGF FGF16 GABPA GALNT6 HRAS LATS1 LTB4R2 MCAM MECP2 NCF1 RARA RPS11 RPSA TFRC UBE3A WT1 ZBED6

Column: 12885_2023_10961_MOESM4_ESM.pdf-26-Unnamed_0
Caption: Supplementary Material 4
Genes (19): CALR CANX CRH GABPB1 GDF15 HBEGF HDAC9 ISG15 MGAT3 MTTP NF1 NKX2-3 NR1H2 NRAS PRKCB PRKD1 PTH RPS18 RPS5

Column: 12885_2023_10961_MOESM4_ESM.pdf-27-DYSF
Caption: Supplementary Material 4
Genes (14): BRD7 C3 ERG FOXA1 FOXP3 HELLS IL3 NDFIP1 NOX4 POU2F2 PRKCA SPHK1 SPP1 ZEB1

Column: 12885_2023_10961_MOESM4_ESM.pdf-28-ICAM1
Caption: Supplementary Material 4
Genes (15): EIF3E ETS2 F2 FOXC2 IGFBP5 IL7R ITGA6 ITGAV NONO PRAME SH3KBP1 SLC29A1 TGM2 UHRF2 VHL

Column: 12885_2023_10961_MOESM4_ESM.pdf-29-CTLA4
Caption: Supplementary Material 4
Genes (9): ADIPOQ CCL5 CDH1 CST5 EIF2AK2 HSF1 LONP1 OSM PELP1

Column: 12885_2023_10961_MOESM5_ESM.pdf-10-GLI1
Caption: Supplementary Material 5
Genes (5): ATF4 CHEK1 NR3C1 RBL1 YAP1

Column: 12885_2023_10961_MOESM5_ESM.pdf-11-Akt
Caption: Supplementary Material 5
Genes (6): CCN5 DUSP1 E2F6 E2F8 FBN1 HIF1A

Column: 12885_2023_10961_MOESM5_ESM.pdf-14-Histone_h4
Caption: Supplementary Material 5
Genes (5): E2F2 EPAS1 MAP2K1 PPARG UXT

Column: 12885_2023_10961_MOESM5_ESM.pdf-16-RNA_polymera_se_II
Caption: Supplementary Material 5
Genes (8): CST5 ENG ITGB3 L1CAM MXI1 NFYB PAK1 ZNF281

Column: 12885_2023_10961_MOESM5_ESM.pdf-17-SFN
Caption: Supplementary Material 5
Genes (6): CIP2A CTNNB1 EGF EGR1 FZD8 JUN

Column: 12885_2023_10961_MOESM5_ESM.pdf-18-NCOA3
Caption: Supplementary Material 5
Genes (8): ATF6 CLDN7 CREB1 EIF3E EIF4G1 NFE2L2 PRKCD TCF4

Column: 12885_2023_10961_MOESM5_ESM.pdf-19-SATB1
Caption: Supplementary Material 5
Genes (11): AMH BRD4 CCNK FOXO3 KRAS LRP6 NELFCD STAT3 TMPO ZBED6 ZNF652

Column: 12885_2023_10961_MOESM5_ESM.pdf-20-miR-451a_and_other_miRNAs_w_seed_AACCGU_U
Caption: Supplementary Material 5
Genes (6): A2M ETV5 GNE NCOA1 NFYC TFAP2A

Column: 12885_2023_10961_MOESM5_ESM.pdf-21-IL5
Caption: Supplementary Material 5
Genes (11): AKT1 GATA6 HDAC2 NELFE PRKDC SCUBE3 SMAD1 SP4 SRSF3 SRSF5 TEAD1

Column: 12885_2023_10961_MOESM5_ESM.pdf-23-HNRNPA_2B1
Caption: Supplementary Material 5
Genes (9): ATM CDH1 ELK1 ERG MAX MMP2 MYB TRIB3 VHL

Column: 12885_2023_10961_MOESM5_ESM.pdf-24-TRAP1
Caption: Supplementary Material 5
Genes (8): EFNA2 EIF3A HIF1AN NAB2 NR6A1 PIWIL4 POSTN PTTG1

Column: 12885_2023_10961_MOESM5_ESM.pdf-25-ELAVL1
Caption: Supplementary Material 5
Genes (13): BRCA1 ESR2 FLT3 HMGA1 LEP MCAM NELFA PAX8 S100A6 SIN3A SPP1 TPM3 XBP1

Column: 12885_2023_10961_MOESM5_ESM.pdf-26-Jnk
Caption: Supplementary Material 5
Genes (11): BCL6 BRAF CD24 EGFR FGF7 IL6 MYOC NEDD9 PRKCE SSRP1 UHRF2

Column: 12885_2023_10961_MOESM5_ESM.pdf-27-SBDS
Caption: Supplementary Material 5
Genes (12): DEF6 DPY30 EZR GLIPR2 HCAR1 IL15 NOTCH1 PHF8 SREBF1 SRSF1 TGFBR2 USF1

Column: 12885_2023_10961_MOESM5_ESM.pdf-28-CDK1
Caption: Supplementary Material 5
Genes (11): ACO1 BMP15 CTLA4 GDF9 HRAS MFAP2 MTTP NKX2-3 RPSA SNAI2 SRSF6

Column: 12885_2023_10961_MOESM5_ESM.pdf-29-TREM1
Caption: Supplementary Material 5
Genes (18): BTRC DYRK1B EDN1 EP300 IGF2R MIA PRKN RASSF8 ZNF100 ZNF254 ZNF429 ZNF43 ZNF431 ZNF528 ZNF665 ZNF708 ZNF85 ZNF91

Column: 12885_2023_10961_MOESM5_ESM.pdf-30-POU5F1
Caption: Supplementary Material 5
Genes (12): AZGP1 BSG CCN2 ECSIT FGF2 MUC4 NPPB PPARD SND1 TGFA TWIST2 UPF1

Column: 12885_2023_10961_MOESM5_ESM.pdf-31-NFKB1
Caption: Supplementary Material 5
Genes (12): ASCL1 BTBD7 CERS5 CNOT7 COL18A1 DAPK3 DNAJC3 DNMT3B MCPH1 NODAL TAC4 THRAP3

Column: 12885_2023_10961_MOESM5_ESM.pdf-32-miR-331-
Caption: Supplementary Material 5
Genes (17): ATP7A BARD1 CDC20 CDC27 EIF4E2 FGF10 FOLR1 MUC16 NCK1 NUBP1 PTGS1 PTH1R PTP4A2 RBP3 RHOH SENP1 SRY

Column: 12885_2023_10961_MOESM5_ESM.pdf-33-TXNIP
Caption: Supplementary Material 5
Genes (9): DNAJB6 FTL KLF6 NOTCH3 PDE4D PTAFR STUB1 TAL1 TBXT

Column: 12885_2023_10961_MOESM5_ESM.pdf-34-ITGAV
Caption: Supplementary Material 5
Genes (18): ADAM10 AIF1 CSF2 CXCL8 HAS2 HGF IRF2 KIT KMT2E LGALS3 MZF1 PHLPP1 RBX1 RSF1 SPTAN1 TFDP1 VEGFA ZDHHC2

Column: 12885_2023_10961_MOESM5_ESM.pdf-35-MYBL2
Caption: Supplementary Material 5
Genes (17): ATF1 CAV1 EIF4E HCAR2 HOXA13 OGT PIK3CA PPP2R2A PRKAA2 RFX5 RPS6KB1 SIRT1 SMAD7 SRA1 TFEB TWIST1 URI1

Column: 12885_2023_10961_MOESM5_ESM.pdf-36-AURK
Caption: Supplementary Material 5
Genes (12): ANLN CBX5 EIF2AK3 FAS FGF8 IGFBP5 KLF4 LIN28A MMP9 NR4A1 OLR1 PTEN

Column: 12885_2023_10961_MOESM5_ESM.pdf-37-mir-148
Caption: Supplementary Material 5
Genes (13): BRD7 CAPN3 ETS1 GATA4 HMOX1 LONP1 MED1 MTOR RAE1 RBM5 TRAF2 YBX1 YY1
